Source: Rummagene, which extracts columns of genes from supplementary tables. Genes are given as human symbols even where the study used another organism, and not in the table's order.

Genes (20): ABCA7 ADAMTS1 BIN1 CASS4 CD2AP CLEC3B CLU CR1 ELL FERMT2 GPRC5B HLA-DRB1 MS4A4E MS4A6A MTSS2 PFDN1 PICALM SLC24A4 SORL1 SPI1
Column: ALZ-21-e70660-s001.docx-0-Nearest_gene

Paper: PMC12441735
